Paper: PMC11370859
Source: Rummagene, which extracts columns of genes from supplementary tables. Genes are given as human symbols even where the study used another organism, and not in the table's order.

Column: cm-97-347.nxml-Table_III-F
Genes (10): ATP5PF F10 F11 F12 F2 F3 F5 F7 F8 F9
